Gene lists read by software from the paper's tables and supplementary files (Rummagene). Names were converted to human gene symbols, whatever the organism studied; row order is not kept.

Genes (9): LDLR, ADRA2B, TFRC, FGFR2, EGFR, FGFR4, DRD4, LEPR, TFR2
Column: 41598_2020_Article_73214.nxml--Unnamed_0
Caption: the analysis, i.e., were incorporated in a co-expressed module in subcutaneous adipose. Of these, **2**  Predicted metabolic roles of unlabeled receptors by four classification models in subcutaneous adiposeCD151CD46CD63FZD9GPR56IL27RAITGA2BITGA7ITGAEITGB1LPHN1P2RY12PLGRKTPLXNA2PTH1RRHBDL2RTN4RL1SCN4ASDC1SLC16A2/MCT8TACR2

Genes (20): SCN4A, FZD9, TACR2, IL27RA, ADGRG1, ADGRL1, ITGA7, CD151, P2RY12, ITGAE, PLXNA2, ITGA2B, CD46, CD63, ITGB1, PLGRKT, RHBDL2, PTH1R, SDC1, RTN4RL1
Column: 41598_2020_Article_73214.nxml--Predicted_metabolic_receptor

Paper: PMC7659321
